Paper: PMC10290086 (part 1 of 3)
Gene lists read by software from the paper's tables and supplementary files (Rummagene). Names were converted to human gene symbols, whatever the organism studied; row order is not kept.

Column: 42003_2023_5043_MOESM4_ESM.xlsx-Suppl_Data_1-Supplementary_Data_1_Differentially_Expressed_Genes_with_NUP98_knockdown; 42003_2023_5043_MOESM5_ESM.xlsx-Fig2I-NUP98_DE; 42003_2023_5043_MOESM5_ESM.xlsx-Fig4H-NUP98_DE
Caption: To identify the key cellular processes influenced by NUP98 or RAE**1**  Supplementary Data 1-7
Genes (1383): RSPH3, ZNF135, CDC20, TNC, CREB5, CHAF1A, ODF2, SGO1, DEPTOR, GCOM1, ZNF750, ANKRD28, LSM6, RNF222, RGS16, CBX5, WDR37, RBMX, KIF18B, MACF1, ADAMTS13, RBL1, MUTYH, SRR, MASTL, EXO1, LRRCC1, SBK1, IGFL2, LPXN, CBX6, CAV1, SHISA4, INCENP, CEP55, PEG3, AASS, MFSD11, TONSL, PRPS2, LBH, PNPLA7, TTK, C17orf100, SCAMP5, FAM222B, TEX30, FHIT, RTN4RL1, CARNMT1, BCL6, CPQ, STEAP1B, DLGAP5, ST8SIA1, LAMB2, PLXND1, MKI67, MXD4, NRG1, DLL1, KREMEN1, PLPPR5, HSD11B1L, SHISA9, NECTIN4, PTPN14, GAA, BOC, CENPQ, KNTC1, LYST, TMEM255B, ABCA3, FAM168A, ARHGEF39, CIP2A, ANKRD22, TROAP, RBBP8NL, ZDHHC11, HMMR, TPRG1L, TSPAN5, CDCA7, TRAIP, RNASEH2B, KIFC1, NTNG2, CCDC136, DSN1, F3, HES6, KRT16, IL15RA, ARMCX3, H2BC12, NCKAP5, KIF20B, PRSS33, PCLAF, EDA, VPS18, LMAN1, TMEM200A, RAB17, CCDC59, IL11, CPEB2, NEFH, C11orf96, ELAVL2, CD302, RNF208, TMEM237, PDZD7, DMPK, DBP, SLC10A7, PLA2G4C, TIPIN, BMF, ADGRF4, HAUS4, TMEM123, CTNNAL1, RGPD2, ZNF763, LIN54, PSRC1, RPL39L, KLK10, RPA3, CMYA5, KRT80, DSG4, NEIL1, KNSTRN, RACGAP1, CFAP57, PPIL1, RUMY1, PDE1C, KIF24, PTMA, NUDT15, KCTD11, KLK11, ATXN1, KDM1B, ZP4, NEB, ZFHX2, PHTF2, PAICS, COL12A1, TXNIP, GAMT, TMPRSS11E, SEMA3D, TNNT2, G0S2, GMPPB, VRK1, NEMP2, DNAJC9, CHCHD4, OASL, RRM2, FOXD1, VAT1, KDM5B, PLD1, MED30, STX3, PCDH1, PCDHGB4, LCP1, SHCBP1, SLC12A6, CYP27B1, PRKCE, METRNL, FEN1, C1R, MPHOSPH9, PLAUR, RNF223, SLC38A7, CENPM, LARGE2, NCAPG, DLK2, PRKN, AP5B1, SCEL, ZNF22, ABCC5, KIF23, SKP2, SLC7A5, PMEPA1, IDUA, LRP1, CCDC15, MX2, FAR2, DENND6B, ENPP5, ZNF433, DYNC2I2, RAET1L, PRMT1, GAREM1, NEUROD2, CDCA8, LHX6, TIMELESS, GDPD3, NOTCH3, CLSTN2, GINS2, ZER1, PRR11, BSCL2, SSRP1, ARHGEF4, HAUS7, TNFRSF11A, CYP4F12, TMEM79, AXL, CFAP70, KRT34, HYLS1, PIM1, GSN, HELLS, EGR3, MCOLN1, ZSCAN18, UAP1, DPYD, PCDHB2, ABCA7, SMC2, SNX32, PTCHD4, GPM6A, HMSD, MYBL1, RIPPLY3, CST6, SLF1, PTPRM, GRHL1, ABI3BP, ZGRF1, C3orf62, ARHGAP11B, BICDL2, TACSTD2, SLIT2, SNRK, SYT8, LYPD3, CALML3, PGLYRP4, KRTDAP, ZBTB20, PNMA6A, SPNS2, DNHD1, CLIC3, SNRNP25, POC1B-GALNT4, FAM111B, ANKHD1-EIF4EBP3, DHTKD1, TNFRSF10C, POLA1, FAM78A, IFITM10, GAB2, HJURP, KLK13, RAD51, GOLGA8N, TMEM185A, SLC16A9, TRIM6-TRIM34, HIC2, PROX1, KLHL24, MYL5, HROB, DSCAM, H2BC5, PHF19, PYHIN1, NPEPPS, NUP107, MKNK2, DNMT1, THBS1, CENPU, TMEM198, RNASE7, ZFP42, CEP15, MCM4, ARHGAP30, PTPRR, ZNF44, CDKN2B, MCM3, ZNF841, COL6A1, LIPK, C3, CCDC34, GABRP, KLK6, CENPO, DYRK1B, PHACTR3, PAM, EXOSC9, MAFB, PRSS22, DEPDC1, MAP10, FUT3, SULF2, GAS7, SLC8A1, LIG1, KIF20A, PAX8, PRSS27, MLYCD, MAP1LC3A, CDC6, NID2, PCDHGB7, ZBTB34, CLEC11A, ADGRE2, ESPL1, LMNB2, SAMD10, FAM227A, JAG2, AOPEP, BRCA2, CDCA7L, AURKA, ZNF467, MANEA, PLA2G2F, NCCRP1, ADORA2B, ZNF821, APLN, RDH12, IGFL1, ZNF684, LY6G6C, BSPRY, PLPP3, NEIL3, KIF18A, PARP1, SLC2A11, THNSL2, ATP6V0E2, LZTS1, EDA2R, NUP35, C4orf46, CEP128, CDKN2C, LRR1, AZGP1, LRRC37A3, CDKN1A, SUV39H1, BTG1, F8A1, NKIRAS2, TNFAIP2, KRT31, ACTBL2, EPS8L1, TTC9, CLCN4, DDX11, CH25H, GNG11, NMNAT2, TAF1A, RPL22L1, CTXN1, COL4A2, FAM43A, NOL4L, ZMAT3, SRSF2, SACK1E, NPAS1, KCTD12, EDARADD, ROR1, CRLF1, PCDHA12, WHRN, GPRC5C, FANCB, CHEK1, KPNA2, SLC4A7, MUC16, YPEL3, CYP1B1, ZNF608, CENPL, BEAN1, PCSK1N, RRM1, SPNS1, PLAAT3, BARD1, TMC7, SLC44A5, ZNF385D, TIAM1, DERL3, DNALI1, MNS1, BIRC5, HAT1, CCDC18, NKAPL, TGM1, C5, SPATA7, LDLRAD2, C6orf120, CALML5, KDM3A, GABRE, SPRR2G, SLC25A42, GEN1, SULF1, MTURN, PLEKHA4, TMEM255A, SPCS3, POLD3, EHHADH, POLQ, GABARAPL1, RAD54B, ORC6, HSPA5, TBC1D3L, CTAGE15, ABCB9, PIGF, TRAPPC6A, TBC1D3C, LYPD6, ZDHHC6, NASP, PTTG1, COL9A2, TRA2B, ADAMTS9, GINS4, KHK, SAMD3, GAS2L3, CCNE2, SNX10, ZNF605, GBA1, WFDC2, SOWAHB, FANCD2, NATD1, TBC1D17, BORA, NDC1, SMC4, MELK, MAP3K10, NDUFC2-KCTD14, CYSRT1, ATP6V0E1, AKAP13, AKAP19, CHST6, NBEA, DTYMK, CDKL1, TCAF2, TCOF1, OAS3, KIF4A, DCUN1D3, H2AZ1, ECM2, SFXN2, MIS18A, PCK2, SYNE3, KLF9, PGPEP1, SPDL1, PIF1, ZNF521, FCHSD1, SASS6, SACK1D, ZNF432, ERI1, ENDOU, LRIG1, PRIM2, LOC728392, AMDHD2, UBE2C, TTF2, IL12RB2, SLITRK6, GDA, ACSL6, ZNF350, PCMTD1, AKAP7, EPHA4, SPINT1, ATAD2, FBXW7, ESCO2, PPIH, HBB, FBXO5, CUL9, TEDC2, IAH1, TARBP1, DNAI3, CCNA2, HPRT1, MYH14, TMC4, SMCO4, POLR3G, ZNF367, TICAM1, SYNJ2, ERVMER34-1, HLA-DMA, MST1, ANLN, LSM3, SMIM5, SYTL5, ANKUB1, MYO5B, C11orf52, POLE, RPF2, ASPM, ATP12A, VEGFC, COQ2, MAST3, MZT1, TRIM59, CCBE1, COQ8A, SH2B3, P3H3, EME1, HAUS8, DPYSL4, MAF, PCDHA13, GARIN5A, A2ML1, INPP5D, C6orf15, FANCM, CENPW, ADGRF1, BLACAT1, GCC2, CDSN, HMGB1, DPP6, TSC22D2, ECT2, BCAT1, HASPIN, HAS2, GINS3, WNT7B, TTC21B, ZWILCH, ABCD1, DENND2C, RNF225, CLDN9, CKS2, UBR7, NYNRIN, SUGCT, EPHX1, CAPS, NEU1, FANCG, DNA2, GTSE1, CIDEB, GPCPD1, ZSWIM4, KCNMB3, ARHGAP19, GLB1L3, ERP27, BMP2, GCLM, LMF1, LRRC59, LGALS9B, LIF, GJC2, KIF22, FIGNL1, PLK1, PARP2, SRSF3, SVIL, COL8A2, PRC1, FLI1, FBXO10, PCGF5, FLVCR2, CENPP, CEP78, RGS17, TMPRSS13, SERPINB7, PDK2, PCDHGB2, CYP2D6, MND1, COL13A1, MAN2B2, FMNL1, AREG, ZYG11A, PCDHGA12, ORC1, RTL8C, SLC43A3, PGM3, TMEM45B, PTGS2, DDIT4L, IVL, CHAF1B, ULK1, PKN3, H2AC18, XBP1, DGAT2, SIX4, MAD2L1, DIAPH3, NUPR1, CENPN, LOC389831, SH3BP5L, STRC, CAVIN2, GPNMB, PSMC3IP, TBKBP1, PARPBP, ZNF695, CHAC2, BUB1B, AUNIP, SPAG5, PLEKHA7, H2AC6, MACROD2, CNTNAP3, FADS3, SLAMF7, NDC80, TCF19, LRATD1, SRSF1, MCM7, MBNL3, LZTS3, CACFD1, ZNF497, STMN1, S100A7, DCLRE1B, GDF15, EVI5L, STAC, ARSD, ACSS1, NGEF, FGD3, FBXW10B, DDX21, OCLN, BLM, LSM5, ANP32E, CDC25C, TEAD4, FAM167A, RNF207, JARID2, CCNF, SATB1, FOXM1, CBX7, PGAP3, CDC42BPG, PHLDA3, LRP8, PCDHGA2, FRMPD1, EEF1A2, KIF26A, SPRR1B, CDCA5, TUSC2, CNNM1, ISYNA1, CLDN11, MOB3B, ADK, CRTC1, RAB6C, OVOL1, CPAP, FLT3LG, SPRR1A, ABTB2, MCM5, ABLIM3, BRCA1, DPYSL3, FPR1, CDC27, E2F7, SORCS2, XRCC2, MEIS3, CA13, NCAPG2, SLC29A1, SLC5A1, HMGN2, NCAPH, PI4K2B, EXOSC8, RGL1, PRUNE2, IPO11, SYBU, NDRG4, CPE, CRIP2, DACT1, CPEB3, KCNQ5, GSTM1, SMC6, MYBL2, ITPKC, GPSM2, HNRNPAB, FGFBP1, SNCG, SIVA1, CNTN1, GSDMD, GRPEL2, SCARA3, BLNK, RUMY4, ALDH3B1, EMC9, RFWD3, RMI1, CASZ1, ASTN2, HAP1, SH2D2A, WDR62, EDNRA, WDR76, GLI4, ARHGAP29, RHCG, TMEM38A, EME2, FCGBP, CCDC152, DHFR, KIAA0513, MN1, SPRY3, PHLDB3, PCDHB6, NCAM1, E2F1, CRYBG2, REEP6, HSD17B3, FUCA1, MMS22L, PEDS1-UBE2V1, NFIL3, CABLES1, CDKN1B, NUP37, BNIPL, KALRN, PPL, TUBA1C, ATP6V1F, WDHD1, PCDHGB1, FOXD4, ZNF667, APOBEC3G, PSMB9, SIPA1L2, MTBP, SERPINB13, KPNB1, TRIP13, ERAP1, TRABD2B, TAGLN, ATG9B, KRT23, NFYB, LYNX1, IL6, PLD3, KRT81, ZNF90, PCDHA7, DTL, ABLIM2, PCDHGB5, CDC7, SEMA5A, DOK3, NRGN, PCDHGA6, RAB40B, GASK1B, TOM1, MAP3K8, HMGB2, NUP160, ADAMTSL1, CTSA, PPP1R1B, LFNG, TM4SF19, KDM7A, ACER2, LINGO2, H2AC8, GPR63, SRSF7, LURAP1L, PWWP3B, CDR2, CSF3, S100A8, CHD7, TMEM59L, CLDN1, HSPB8, PLA2G4E, GMNN, DBF4B, KIF14, PCDHGA7, EPCAM, TSPAN10, TUBA1B, VGLL3, PPM1H, PSAP, LAMP3, PRIM1, SPINK5, TEDC1, RFC2, ING4, RAB6B, ATOSA, PRKD3, NIBAN1, ADAMTS1, CDCA2, SLC25A45, RECQL4, H2AX, CREBRF, MCUB, RRAGD, RUMY2, NNAT, VPS54, CENPA, APOD, CCNB2, SMC1A, SORL1, ARL6IP5, ERCC6L, SFR1, CDH24, CDC45, RNASEH2A, GNB4, CHTF18, PTPRS, NUF2, CENPE, KNL1, CLDN4, EZH2, MDM2, WDR45, ANO1, ACAN, TLL1, NEK2, TMPO, MUC19, ADCY1, TACC3, FOXL2, UBE2S, NCAPH2, CALCOCO1, POLE2, TCHH, ANKRD46, SORT1, GPRC5A, MLPH, MICAL2, DOCK3, ZBTB7B, DHDH, FBLN2, CTSD, TICRR, ULBP3, CLSPN, TMC6, EOMES, RNF152, TDP1, ARHGAP11A, FGD2, THAP8, GIPR, RHNO1, SLC46A1, CIT, HSP90B1, ALDH3B2, DUT, IFITM1, PLEKHG1, PDIA4, NSD2, TAGLN3, BTBD8, TCN2, SCN2A, SCX, DUSP10, IQGAP3, TMPRSS11D, RIC3, TFPI2, SPATA18, KRT15, ZNF626, KIF2C, MCM2, BMAL2, ZBTB7C, BACH2, APBB1, ZNF69, HSP90AA1, SLFN13, MYO19, RFC3, STIL, FKBP7, DCK, LGALS9C, TMEM184A, DSCC1, DLX5, CKS1B, HEATR5B, CARD18, SLFN11, PRR15L, PIP5K1C, LRRC34, ATAD5, MSH6, MAOB, TP53INP2, HAS3, NHLRC1, ARTN, FIRRM, MFGE8, GOLGB1, SUV39H2, MAGI2, TNFRSF10D, PCDH18, BBC3, SSR3, OSCP1, PCDHA4, OIP5, KRT13, NDRG1, SGO2, BMP6, SERPINA3, PCNA, RRAD, B3GALT4, DAGLA, AIF1L, RFC5, DSC2, RNF150, USP1, MUC15, POP1, SCD5, CFAP44, CEP20, FAM161A, NT5DC2, JUP, POC1A, PIMREG, ZNF492, KCNN4, MAGOHB, DDIAS, NUSAP1, PSIP1, ADAMTS4, GNPTG, SERINC1, SKA3, GGT6, HERC5, STEAP1, NUP98, CLMP, LRRC56, CHRNA5, MIS18BP1, TMEM204, UBA7, ZFYVE1, ALDH1L2, EPN3, MTFR2, ARHGAP33, SLC2A12, ZEB1, GPX2, HMGCS1, POLA2, USP13, UHMK1, NUDT1, CCDC85B, EPHB3, RAD18, PBK, IFI44L, NFATC2, MCM8, AP5Z1, PEDS1, ZNF714, SFRP1, AURKB, TMEM171, XAF1, ZBTB47, SHF, CCDC138, RFLNA, MNT, G2E3, IL23A, RGS12, XRCC3, SAAL1, NCAPD3, MXD3, RAD54L, FNIP2, SULT2B1, DDAH2, PSAT1, PCDHB10, RENBP, CENPI, NAALADL2, BRIP1, FRAT1, PSTPIP1, ERV3-1, ADAM32, MANF, DPP4, NCAPD2, CARD14, CENPF, MYCBPAP, CLSTN3, RGMA, IL6R, B3GALNT1, ZNF577, IGSF9B, SHMT1, UHRF1, MARCO, CNGA1, LMO7, YOD1, RUMY3, CEL, CEP152, CASTOR2, CDKN3, CCNB1, CDT1, SKA1, DSP, SYT12, CFD, PRICKLE2, ZWINT, LMNB1, FRMD4A, HAUS1, TMEM86A, TMPRSS11F, ATP7B, PTGES3, SLC1A4, GJB6, C18orf54, IL1R2, GINS1, F2R, GALNT5, FANCA, ABCA12, DUSP9, RAET1G, GSDMC, FANCC, EPHX4, RAD51AP1, ATRX, RAB4B, BCAS3, POLD1, GRIK2, ELF3, ZNF610, RABGGTB, GBP1, LGI3, TOP2A, SHMT2, HSPB1, TMEM187, PIGZ, MMP1, CENPH, CSE1L, TRIM47, GGH, TEAD3, PCDHB5, VSTM2L, MRAS, TPX2, KIF11, BRCC3, ZHX1-C8orf76, DONSON, FGFR3, TOPBP1, ZNF416, ANPEP, MYCN, AKAP3, XKRX, C15orf62, C21orf58, CA11, OTUD3, PSMA2, UBE2T, PM20D2, ARG2, PLK4, RALGPS1, TINCR, IDH2, TOR3A, TK1, TSEN15, PBXIP1, GLDC, IFITM2, KDM6B, SLC25A32, FEZ1, CKAP2L, FBXO32, SPRR2E, MCM6, HDAC5, NDN, HBP1, ASNS, YPEL2, ANKRD24, MPZL2, PKMYT1, ITGB3BP, ADAMTS6, CD274, PUSL1, CRYAB, LTBP3, PLGRKT, DEPDC1B, PI3, CYB5D2, PTCH2, ITPK1, B4GALT6, KLK7, LIN9, ZNF302, GABARAP, CDCA3, WDR81, DHRS3, TPD52, GRHL3, NGFR, DEK, NETO2, SPINK6, TWIST2, NINJ1, OXCT1, SNCB, RFC4, SLC43A2, MUC20, GRB7, GNPNAT1, ASF1B, GLTP, SBSN, FHIP1A, SPC24, ACKR2, CYCS, CLCN5, MTHFD2, E2F8, BUB1, PCDHB14, MMRN2, ITGA1, IFT80, TIGD6, SLC25A40, TCP11L2, CSGALNACT1, TG, KSR1, SLC29A3, KIF15, LY75, WBP1L, SAPCD2, MCM10, CASTOR1, HNRNPA2B1, P4HA3, SPC25, C1orf74, CDK1, C5orf34, PREX1, GREB1, MAB21L4, PIK3R3, EPHX3, KIF13B, EPSTI1, CENPK, PABIR2, DBF4, GRN, NTAQ1, ADAMTS7, ARRDC3, CBR3, UGDH, PPP2R5B, SLC10A2, PLEKHM1, PLPPR2, ZNF844, UPK3BL1, POGLUT3, ACTR3C, CDC25A, GPR157, TSPYL5, CYBA, ASTN1, CTSF, ITM2C, FANCI, CHST7, CSRP2, QRICH2, DBNDD1, RORA

Column: 42003_2023_5043_MOESM4_ESM.xlsx-Suppl_Data_2-Unnamed_1; 42003_2023_5043_MOESM5_ESM.xlsx-Fig2I-RAE1DE; 42003_2023_5043_MOESM5_ESM.xlsx-Fig4H-RAE1DE
Caption: To identify the key cellular processes influenced by NUP98 or RAE**1**  Supplementary Data 1-7
Genes (1325): ARHGAP11B, CEACAM6, GCSAM, ALCAM, STIL, DUSP1, PRB2, MCM7, PRR15L, PODXL, GPR143, GADD45G, TAPBPL, RMI2, TC2N, WFDC5, KCTD12, CYP4F22, ARK2C, FGFR4, CD24, CNTN1, ADCY1, ECT2, ASPRV1, OVOL1, DENND1B, TRIB1, COL8A1, POLR3G, B4GALNT3, TLR1, PARP1, SECISBP2, ATP6V0E1, COL12A1, ESPL1, TPPP, NEK2, BTG1, POLD3, SLC39A2, RUMY3, PYCR2, MEST, RNF11, APOL1, ATP6V1C2, KDM5B, KLF9, LCE3E, NFIL3, CENPI, CACNB1, BCHE, NOXO1, SYNRG, CNTNAP3, DUSP9, FOXO4, ID2, SLFN11, SMOX, KALRN, GRB14, XRCC2, PPIF, LRIG1, STAC, CKMT1B, FAM219A, RFC3, NHLRC1, GLIPR1, BMP4, CYP4V2, CDKN1C, HPGD, SULT1A1, AADAT, SLC43A3, UBA7, C1RL, ZYG11A, MCOLN1, NUAK2, ELF3, CCNB2, CNTNAP3B, KLHL13, TROAP, SHC2, TNXB, ACSF2, ARHGAP4, IFT57, KLK13, ANO1, MEX3B, PTGER4, IFI44, MYBL2, A2ML1, MELK, MASTL, RHPN1, ADAMTS19, DENND5B, DEFB1, C1orf210, CSTB, HIC2, FBXO32, PSG2, SMIM5, IL36RN, NRIP1, ZNF44, CAPN8, GALNT15, CLIP1, PLA2G4E, THY1, TONSL, ARHGDIB, TSC1, MSH5, PEX5L, KRT16, PKIB, SEMA3A, IFI35, NR6A1, SNCA, DDIAS, RAB3B, MCM5, WDR81, NTNG1, DLK2, DRC8, NCAPH, CHD1L, PSORS1C2, DERL3, NDC80, GMDS, PLA2G4C, HINFP, AKAP7, ARHGAP30, PCK2, ADAM12, ZBTB5, IGF2, RDM1, JUN, PSMC3IP, FANCG, HBP1, ERBB3, MNS1, VSIR, BARX2, CPE, MAP3K5, PCYT1B, UCHL1, MIS18BP1, ATP6V1G2, OCLN, TTC8, STK40, DAB2IP, OSGIN1, CTNNAL1, CCDC18, POSTN, DNER, CASTOR1, IFI44L, DAPK1, CCIN, EFNB3, FTL, SOX4, GPAT4, CORO1A, H3C4, TSC22D2, FTH1, LGALS7B, TMC4, MYD88, GRHL3, ZFYVE1, KLK7, PRPF40B, OIP5, H2AX, CENPS-CORT, RPTN, RGS2, ABLIM2, SLC66A1, TBC1D17, ENDOU, ZNF519, NFATC2, NYNRIN, BDKRB1, KNL1, CALML5, BMF, EOMES, NT5C, BRCA2, ANKRD34A, TMPRSS11E, ASTN2, FIBCD1, NCF2, CLDN1, SCN8A, FAM181B, AP5Z1, EPHB3, TBX19, TGM2, DMPK, HMMR, PCDHGB7, LIPM, PYROXD2, TRIM43, LCE6A, ZWINT, CENPM, SPAG5, TNNT2, LURAP1L, PPP1R3F, ENKUR, CENPK, TREX1, RENBP, C4orf46, AKAP19, SBSN, GNPTG, CLXN, CPS1, BCAM, GAST, SYBU, IVL, PLA2G15, TTLL7, SRPX2, ZNF214, ATP10B, MAPK10, RADX, GPR63, GLT8D2, H2AC6, PDK3, PSG3, APOBEC3G, DTWD2, FBXO5, RAET1L, SLC2A10, RASEF, CIP2A, POLQ, SPRR2B, BLM, KANK4, CRY2, NATD1, SNX4, NUDT1, WNT3, MAP1LC3B, GIPC2, CKMT1A, FEN1, FAM167A, C11orf96, SCUBE2, COL6A1, NXPH4, EREG, PARP3, P4HA2, VWDE, DYNLT2B, LRP8, OTUB2, FAM111B, ICA1L, FAM89B, H2BC21, HES7, SEMA3E, TGFBR3, MATN2, FLVCR2, PSG9, ATXN1, CLDN9, PRSS21, COTL1, KRT222, USP53, OXCT1, IGFL2, LDHD, TMEM200A, EPHX3, CFAP119, FBXO4, GCNT1, DSG3, ITM2A, BARD1, INHBA, PAG1, ACTBL2, LRRC8E, C18orf32, LY6G6C, PHLDA3, TRPV3, ZFP42, LANCL3, ARL13B, CDH16, RASSF9, DNMT3B, SGO1, ZNF280B, SETBP1, EME1, GBA1, GPR35, APOBEC3C, TTK, CDC25C, GINS2, ARHGEF4, NR1D1, BPIFC, HDAC5, GTSE1, SLC25A40, RASGEF1B, COL9A2, TLE3, FMN1, GAPDH, MMS22L, MAP3K8, PCDH1, DTNA, RPL22L1, WFDC12, RTN4RL1, H2BC12, PMF1-BGLAP, SFXN2, P2RX5, LCE2A, ZNF367, ASF1B, EDIL3, ALDH18A1, RBBP8, PTGS1, RAPGEF5, PGM2L1, B3GALNT1, ADRA2C, MTSS1, C1orf74, NRK, ZNF48, SORL1, NASP, ORC1, RHOBTB3, MCOLN2, DLGAP4, ELOVL6, TOM1, NCOA3, TMTC1, SORT1, LCE3D, FER1L6, VRK1, CEP78, BUB1, TFPI2, SPRR3, MAMDC2, ACACB, HLA-G, BMERB1, ZBTB46, ACSS2, METRNL, GRB7, PRSS27, EEF1A2, MAB21L4, SHCBP1, KIF22, PSMB9, PARPBP, NUF2, TP53INP2, IFITM1, EMC9, ALOX5AP, ALOX12B, ABTB2, GPAT2, SCARA3, DLG3, HBB, C6orf15, PHF19, ITPKC, FOXM1, STK32B, KIF20A, GNG11, KRTDAP, ULK1, SCD, MCTP1, CST6, PGLYRP3, CCP110, H4C12, TFPI, PHC1, MAF, MAPK8IP2, AXL, BCL2L11, RACGAP1, STAMBPL1, GABARAPL1, PIF1, RHOB, PRR7, ZNF841, NIPAL4, CENPW, GAB2, GCNT3, CHRNA5, PBXIP1, MMP9, POLE2, SDR9C7, KRT6C, DUSP6, RAET1G, FOS, PDIA4, MCM3, MUC20, DOK7, JUP, KDM4B, PPP1R14A, STEAP3, GLUL, IRF6, TCF19, MLLT11, ZBTB43, CD86, ZSWIM8, NAT14, COL11A1, EFNA3, SLC22A23, KIAA0232, PRPS2, ZC3H6, PKP2, SLFN13, TICRR, ALDH8A1, PGCKA1, HFE, NAALADL2, AOX1, NWD2, CX3CL1, ADAMTS14, SLC28A3, TTC39A, FAM43A, ABCA12, EXO1, PRC1, APLP1, PHLDB3, CREBRF, LDLRAD4, MEF2C, SERTAD4, MCM8, PDE1C, CKS1B, TMEM59L, CRCT1, TMPO, RRAD, RUMY2, HJURP, FBXO10, HNRNPA2B1, ALDH1A3, SHANK1, JARID2, HMOX1, SLC1A3, MAGED4, PSAP, TMEM132A, UBE2C, ZRANB3, LIPH, SAMD12, SGK1, ZNF701, PPM1L, THBS2, MAGEF1, ZNF732, DIPK2A, TP53, GLS, CNTRL, PLEKHA4, GSDMC, IRX5, BTN3A2, NDRG4, VAT1, DIAPH3, KRT80, SPRR1A, PLAUR, CDCA8, PTMA, GPCPD1, UBE2S, FANCI, ARID3B, KLF4, MAFB, SOCS1, CDKN3, TMT1A, ZFYVE26, ZSWIM4, DNMT1, PCDHGB6, TET3, PDE5A, CCDC152, SLC44A4, MECOM, UBR7, FAM216A, STEAP4, CENPF, DHFR, LCE3A, SLC2A12, CHAF1A, KDM7A, NOTCH3, CDKN1A, SERPINB5, HSPA6, UPK3B, SLC46A3, LRRCC1, SEMA6C, ARL8B, SPNS2, ATG9B, HES2, TYMS, GGT7, ULBP3, FRMD8, CENPN, DUOX1, MCM10, SERP2, ST8SIA4, TOP2A, NUSAP1, B3GNT5, GDPD3, CEP55, ZBTB7C, BEAN1, SPRR1B, KIF15, RAB11FIP1, RAET1E, LBH, DNAL1, SPRY1, NCEH1, ANKRD46, FANCA, SKA3, IL20RA, MKI67, KYNU, BANP, MXD4, TMPRSS13, MYH3, DEPDC1B, CA10, DSC1, NDRG1, CPED1, DEPDC1, RHOV, GRHL1, EDARADD, NEIL3, HAUS8, SCNN1B, ZGRF1, USP2, TMCO4, FGFBP1, RRM1, LYST, ADRA1B, DBT, ALDH1L2, COBLL1, FST, CPAP, KRT23, ZNF774, TRIP13, DNAAF4, LCE2B, CDCA3, PLD1, BRI3, ARHGAP25, BBC3, ADGRG1, PAPPA, M1AP, CIT, OLAH, TUBA1B, LY6D, SLC35D2, ARID3A, FAM229B, FOXO1, RAE1, SHROOM3, KLK4, NOS1, SGCE, MAP1LC3A, UNG, LGALS1, ABCC3, AREG, SHISAL1, P3H2, CRLF1, ISL1, SLC38A7, EFEMP1, FOLR3, LCE1A, ZNF695, UTP25, ARMC9, GBGT1, SAMD14, CDH4, NSUN7, THEM6, ZNF385D, RASL10B, PERP, PRR11, PBK, SLC29A4, RUMY1, DLGAP5, CCBE1, STX12, TOM1L1, JAK3, DDAH1, TGM1, SLC44A5, HSP90B1, ABCA1, NRBP1, COL22A1, GEN1, SKA1, PTCD1, CLSPN, PADI3, HRNR, KNTC1, LIPE, MMP23B, NRGN, GLIPR2, MYEF2, MOCOS, ZNF844, C3orf52, DOCK4, APLN, PGLYRP4, DUSP16, FCHO2, TMEM200B, POLA1, MPP7, NPB, ID4, CENPO, PLEKHM1, B9D1, ZMIZ1, CCDC138, DOP1B, PRKCQ, NOG, FANCB, C16orf86, WDR76, SEMA5B, SYT8, KCNQ5, CDK6, SIPA1L2, LRRC73, SPDL1, MYO5B, ATOSA, KLHDC8B, GLMP, DHRS11, PRDM1, RNASEH2A, FUT1, IVD, S100P, ZMAT3, RHOBTB1, H2BC5, RNF222, DNA2, TEDC1, HCAR2, SUV39H1, HOPX, MARCO, SPIDR, VEGFC, AOC2, NTM, BIRC5, CREB3L4, HMGCS1, ZNF493, SAMD9L, SDK1, NCAPG2, GAS6, TRIB2, WIPI2, APOBEC3F, SPA17, TACC3, ATP6V1G1, RPA3, IL24, MBNL3, POU2F3, COXFA4L3, CTNS, MTMR9, LRRC20, CCDC150, ERCC6L, KCNK12, ELAVL2, SLC27A5, BCL11B, ITGA4, KIF20B, TMEM139, MYRFL, ITGA1, PRIMPOL, PARD3B, RHCG, SESN1, PLK4, SAPCD2, CLDN6, MDM2, DUOXA1, DEGS2, PCSK9, KIF2C, H4C8, EIF4EBP2, CDSN, DUT, SLC15A1, ADAMTS6, PDLIM2, NRBF2, SPON2, AZGP1, H2BC9, CNFN, CDC6, LMNB1, SMC4, DENND2A, SNN, DUSP10, CPEB2, IFIT3, OVOL2, MAD2L1, AURKA, ITGB3BP, PRIM1, THBS1, ADAMTS15, RNF44, LGI3, TIPE3, ARHGAP11A, ICA1, PSIP1, COQ8A, FAR2, CKAP2L, ABI2, ACHE, UPK3BL1, RAB36, RDH16, MYCBPAP, ADAP1, ZG16B, COL4A1, SPRR2E, KIF11, RNF38, CCNA2, SMIM10L2A, TUBB2A, EFEMP2, TCEAL7, BRCA1, LMBR1L, KCNG1, ETV5, EMP2, NEU1, MCF2, IL6R, NETO1, KDM6B, CA13, RAD51AP1, WEE1, KLF6, TMCC1, SERPINB9, MAP6, ATP6V1B2, LYNX1, HOGA1, IGFBP2, CCL20, KIF18B, EPB41L1, SERPING1, SLC8A1, SYT1, SYK, MOK, GLB1L2, CCDC25, KIF24, SLC25A10, HSD17B7, CHEK1, CDCA7, SLC9A5, CCK, GINS1, RFC5, KIF14, ESCO2, CWH43, TM4SF19, MPP1, DHX58, AURKB, PLEKHG1, KRT18, TMPRSS11F, ACVR2B, LY75, G6PC3, RAD54B, CRYAB, MAP3K10, H4C11, HLTF, SLC16A7, TPP1, SPRR2G, TCTN1, DTL, DHDH, MGAT4B, PRSS22, ARMCX2, ACAD11, CDCA5, NDRG2, SGPP2, MTMR3, ASPM, EDA2R, TEDC2, CCDC34, TNFRSF6B, PLA2G4A, VGLL3, NCAPD3, SLCO4C1, ATAD2, TIMELESS, TINCR, KLK14, AUNIP, LPCAT1, ZFAND5, LIG1, PCLAF, PTPN18, SDCBP, PSTPIP1, SLC7A5, ATAD5, WDR17, CD74, EFHC1, NGFR, RNF122, HLA-DOB, DEK, GINS4, SYT11, PRUNE2, PCDHGA8, SERPINA3, LOC389831, RAB31, KIF23, PLA2G3, ALDH3A1, ASIC1, NDUFC2-KCTD14, TMEM97, DSC2, SLITRK5, IGFBP4, GAREM1, KIF18A, CTSB, MCM2, DDX11, UBE2T, IQGAP3, DENND2C, TXNIP, ITGB3, MAP3K14, FZD2, ARHGAP33, SMC2, KRT78, DNASE1L2, TUBG2, CRACDL, GFPT2, CPT1A, RAB39B, CHD7, SEMA7A, MTFR2, ZEB1, BUB1B, CFAP300, FKBP10, MYH14, MSRA, PSG4, ZNF267, SSX2IP, FANCM, CENPH, ZNF300, MPV17L, SPRR4, HIBADH, PM20D2, HASPIN, FAM171A2, ACY1, SPANXN5, FOXL2NB, CTSA, FBXO48, FBXL20, TAMALIN, ZNF143, PTTG1, FOSL2, MC1R, KRT6B, POU3F1, CDK1, SEMA4A, DIO2, OAS3, VWA2, GAL, AASS, SRGAP3, SEMA3D, HTR1B, CYTH1, GSDMD, C5orf34, DPYSL3, CA12, ZBTB12, GNAO1, CCN1, BICC1, PIM1, LMO7, CDK5R1, KPNA7, CDT1, POC1A, CCNB1, TMEM86A, HROB, SPRR2D, ZCCHC14, EPHX2, C6orf120, TRAIP, SGO2, SLC12A6, SV2A, DZIP1L, CDCA7L, AKR1C1, KDR, LIPK, MCM6, IL33R, ASL, MRC2, TPX2, BIK, AQP9, LFNG, SHMT1, PGBD5, NECTIN4, DOCK3, ORC6, ARC, LPXN, MIS18A, HAUS4, DPYD, PCDHGA6, COL1A1, CD274, SPC25, KDM3A, RNASE7, RBL1, HMSD, FOSB, PPP2R2C, HSPB8, SESN2, CRIP1, TMEM45B, TTF2, SCPEP1, RFC2, SLPI, IFIT2, GLDC, CLDN4, CENPP, PRODH, RIN1, C21orf58, MAP10, CHCHD10, PI3, GDNF, ARHGAP27, CPVL, ADGRF4, E2F8, PDE9A, PKN3, DPP4, RECQL4, TSEN15, RNF223, ZC3HAV1L, DYNC2I2, CDHR1, CEBPA, ICAM5, HHIP, ARHGEF19, BRIP1, ZEB2, CDC45, PNPLA1, PRELID2, CACFD1, CDCA2, YPEL2, REEP2, DYNC2H1, ZNF697, FAM50A, FERMT2, CENPA, COPZ2, MFAP2, SPRR2F, LHFPL2, SNRK, NPHP1, FMOD, EEIG1, C3orf18, SYNE3, TK1, UBR4, OASL, CPEB4, CEP126, RGPD4, SOWAHB, KLK12, TLL1, LYPD3, TLR3, MYZAP, F11R, SPC24, ARL11, XRCC3, SYDE2, TRIM29, TREX2, PLS1, RAD54L, ANLN, KCNS3, MXD1, PNMA6A, DLL1, SNX10, GSTO2, NFKBIA, ENKD1, SELENBP1, PLK1, CLDN11, ZBTB34, CHTF18, GPR157, NRP1, MAP1A, ZNF492, AVPI1, UHRF1, C15orf62, ARRDC4, RGS12, TLR9, ATP6V0E2, GLI2, CDKN1B, DUSP8, TNRC6A, S100A9, SPNS1, FNIP1, DZIP1, C18orf54, SLC16A9, PTPRM, S100A7, SLF1, NCAPG, CCDC3, PSMB8, ABL2, BMP6, DEPP1, MEIS3, AKAP13, LYPD6, GABARAP, EN2, ZNF215, COL5A1, SLIT2, C5, GPRC5A, FSTL3, OXCT2, ZNF750, KIFC1, RRM2, SPRR2A, NUCKS1, ZFTA, NSD2, NCCRP1, DBF4B, MINAR1, GLB1L, TRIM47, CCDC171, EFNB2, GCC2, ENTPD7, AK5, SACK1D, PSEN1, AKR1C2, SMARCD3, PKMYT1, SULT2B1, PSRC1, WDR90, KAT6B, CDC7, NCAPD2, RASD1, UGT8, FANCD2, MYO16, PIMREG, ZNF432, ZNF641, FADS1, MTBP, FCHO1, CENPE, MND1, SLCO4A1, CCNG1, PCGF3, NRCAM, S100A8, LCE3C, CDC20, AK7, SERINC3, CPEB3, KIF4A, MUC1, DSCC1, DIS3L, ANKRD18A
